Paper: PMC10711654
Source: Rummagene, which extracts columns of genes from supplementary tables. Genes are given as human symbols even where the study used another organism, and not in the table's order.

Column: EMBJ-42-e114221-s020.xlsx-qPCR_primers-List_of_qPCR_primers_used_in_this_study
Caption: 55°C—15 min. For a complete list of sgRNAs used in this study, see Dataset **EV9**  Dataset EV9  Click here for additional data file
Genes (11): BPTF, FABP5, FBXO21, FKBP4, MYC, PTK7, RPLP0, SLC39A14, SMARCA1, SMARCA5, SRSF8

Column: EMBJ-42-e114221-s017.xlsx-sgRNA_data-gene
Caption: shared between the two cell lines (Figs 1A and B, and EV1B, and Dataset **EV2**)  Dataset EV2  Click here for additional data file
Genes (1066): AANAT, ABRAXAS2, ACIN1, ACTR8, AEBP1, AEBP2, AICDA, AIRE, AKAP1, ALG13, ALKBH1, ALKBH2, ALKBH3, ALKBH4, ALKBH5, ALKBH6, ALKBH7, ALKBH8, AMFR, ANKRD17, ANKS1A, ANKS1B, ANKS3, ANKS6, ANKZF1, APBB1, APEX1, APEX2, APOBEC1, APOBEC2, APOBEC3A, APOBEC3B, APOBEC3C, APOBEC3F, APOBEC3G, APOBEC4, ARAP1, ARAP2, ARAP3, ARHGAP29, ARID1A, ARID1B, ARID2, ARID3A, ARID3B, ARID4A, ARID4B, ARID5A, ARID5B, ARK2C, ARRB1, ASF1A, ASF1B, ASH1L, ASH2L, ASPNAT, ASXL1, ASXL2, ATAD2, ATAD2B, ATF2, ATF7IP, ATF7IP2, ATM, ATN1, ATR, ATRX, ATXN7, ATXN7L3, AURKA, AURKB, AURKC, BABAM1, BABAM2, BACC1, BAHD1, BANP, BAP1, BARD1, BAZ1A, BAZ1B, BAZ2A, BAZ2B, BBX, BCDIN3D, BCORL1, BFAR, BICC1, BIRC2, BIRC3, BIRC7, BMI1, BPTF, BRAP, BRCA1, BRCA2, BRCC3, BRD1, BRD2, BRD3, BRD4, BRD7, BRD8, BRD9, BRDT, BRMS1L, BRPF1, BRPF3, BRWD1, BRWD3, BTAF1, BUB1, BUD23, CARM1, CASKIN1, CASKIN2, CBL, CBLB, CBLC, CBX1, CBX2, CBX3, CBX4, CBX5, CBX6, CBX7, CBX8, CCDC9, CDC16, CDC73, CDK1, CDK17, CDK2, CDK5, CDK7, CDK9, CDYL, CDYL2, CECR2, CENPA, CHAF1A, CHAF1B, CHD1L, CHD2, CHD3, CHD4, CHD5, CHD6, CHD7, CHD8, CHD9, CHEK1, CHFR, CHMP4B, CHORDC1, CHRAC1, CHUK, CIC, CIITA, CIRSR, CIT, CLNS1A, CLOCK, CNKSR1, CNKSR2, CNKSR3, COP1, CRB2, CREBBP, CSNK2A1, CTBP2, CTCF, CTR9, CUL3, CUL4A, CUL4B, CXXC1, CXXC4, CXXC5, DAPK3, DAXX, DDB1, DDB2, DDHD2, DGKH, DIDO1, DIO1, DMAP1, DNAJB5, DNAJC1, DNAJC2, DNMT1, DNMT3A, DNMT3B, DNMT3L, DOT1L, DPF1, DPF2, DPF3, DPPA3, DRAP1, DTX1, DTX3, DTX3L, DTX4, DUSP1, DZIP3, EED, EEF1AKMT1, EEF1AKMT2, EHMT2, EID1, EID2, EID2B, ELP2, ELP3, ELP4, EMSY, ENY2, EP300, EP400, EPC1, EPC2, ERBB4, ERCC6L, ERCC8, ESCO1, ESCO2, ETFBKMT, EYA1, EYA2, EYA3, EYA4, EZH1, EZH2, FAM133B, FBH1, FBL, FBRS, FBRSL1, FBXL19, FBXO10, FBXO11, FXR1, FXR2, G2E3, GATAD1, GATAD2A, GATAD2B, GDAP2, GFI1B, GLYR1, GNE, GNPNAT1, GSK3B, GTF2B, GTF3C4, H1-0, H1-1, H1-10, H1-2, H1-3, H1-4, H1-5, H1-6, H2AC1, H2AC12, H2AC14, H2AC21, H2AC25, H2AC6, H2AC7, H2AC8, H2AJ, H2AX, H2AZ1, H2AZ2, H2BC1, H2BC11, H2BC12, H2BC13, H2BC14, H2BC15, H2BC17, H2BC18, H2BC21, H2BC26, H2BC3, H2BC5, H2BC9, H2BW2, H3-4, H3-5, HASPIN, HAT1, HBP1, HCFC1, HCFC2, HDAC1, HDAC10, HDAC11, HDAC2, HDAC3, HDAC4, HDAC5, HDAC6, HDAC7, HDAC8, HDAC9, HELLS, HEMK1, HEMK2, HIF1AN, HINFP, HIRA, HIRIP3, HLCS, HLTF, HMG20A, HMG20B, HMGB1, HMGB2, HMGB3, HMGB4, HMGN1, HMGN2, HMGN3, HNF4A, HP1BP3, HR, HSPA9, HSPBAP1, HUWE1, ID1, ID2, ID3, ING1, ING2, ING3, ING4, ING5, INO80, INPPL1, INTS12, IRF2BP2, JADE1, JAK2, JARID2, JMJD1C, JMJD4, JMJD6, JMJD8, KANSL2, KANSL3, KAT2A, KAT2B, KAT5, KAT6A, KAT6B, KAT7, KAT8, KAZN, KBTBD4, KDM1A, KDM1B, KDM2A, KDM2B, KDM3A, KDM3B, KDM4A, KDM4B, KDM4C, KDM4D, KDM5A, KDM5B, KDM5C, KDM5D, KDM6A, KDM6B, KDM7A, KLF12, KLF9, KLHDC3, KMT2A, KMT2C, KMT2E, KMT5A, KMT5B, KMT5C, KTI12, L3MBTL1, L3MBTL2, L3MBTL3, L3MBTL4, LAS1L, LEF1, LEO1, LIMK2, LIN9, LNX1, LNX2, LONRF3, LRRC59, LRSAM1, LTN1, LZTR1, MACROD1, MACROD2, MACROH2A1, MACROH2A2, MAEL, MAP3K20, MAP3K7, MAP3K8, MASTL, MBD1, MBD2, MBD3, MBD4, MBD5, MBD6, MBIP, MBTD1, MCRS1, MDC1, MEAF6, MECOM, MECP2, MED1, MED12, MEIS1, MEN1, METTL1, METTL13, METTL15, METTL16, METTL17, METTL18, METTL21A, METTL22, METTL23, METTL2B, METTL3, METTL4, METTL5, METTL6, METTL8, METTL9, MEX3B, MEX3C, MEX3D, MGMT, MGRN1, MIB1, MID1, MID2, MIER1, MIER2, MIER3, MIS18BP1, MKRN1, MKRN2, MKRN3, MLLT10, MLLT6, MNAT1, MORF4L1, MORF4L2, MPHOSPH8, MSH6, MSL1, MSL2, MSL3, MST1, MTA1, MTA2, MTA3, MTF2, MYB, MYSM1, NAA10, NAA11, NAA16, NAA20, NAA30, NAA40, NAA50, NAA60, NAGS, NAP1L1, NAP1L2, NAP1L3, NAP1L4, NAP1L5, NAT10, NAT14, NAT8, NAT9, NCOA1, NCOA2, NCOA3, NCOA6, NCOR1, NCOR2, NEK6, NEK9, NFIX, NFX1, NFYC, NIPBL, NR0B2, NR1I3, NR2F2, NR6A1, NSD1, NSD2, NSD3, NSL1, NSUN2, NSUN3, NSUN4, NSUN5, NSUN6, OBI1, OGA, OGT, PADI1, PADI2, PADI3, PADI4, PAF1, PAK2, PARP1, PARP14, PARP2, PARP9, PAXIP1, PBK, PBRM1, PCGF1, PCGF2, PCGF3, PCGF5, PCGF6, PDC, PDP1, PDZRN3, PEX10, PEX2, PHC1, PHC2, PHC3, PHF1, PHF10, PHF11, PHF12, PHF13, PHF14, PHF19, PHF2, PHF20, PHF20L1, PHF21A, PHF21B, PHF23, PHF3, PHF5A, PHF6, PHF7, PHF8, PHIP, PHRF1, PJA1, PJA2, PKN1, PLA2G4A, PML, POGZ, POLE4, POLR1D, POLR2A, PPARGC1A, PPFIA1, PPFIA2, PPFIA3, PPFIA4, PPFIBP1, PPFIBP2, PPM1D, PPP1CC, PPP1R9A, PPP2CB, PPP4C, PPP4R2, PPP4R3A, PPP4R3B, PPP5C, PRDM1, PRDM10, PRDM13, PRDM14, PRDM15, PRDM16, PRDM2, PRDM4, PRDM5, PRDM6, PRDM8, PRKAA1, PRKAA2, PRKAB1, PRKAB2, PRKAG1, PRKAG2, PRKAG3, PRKCA, PRKCB, PRKCD, PRKDC, PRMT1, PRMT2, PRMT3, PRMT5, PRMT6, PRMT7, PRMT8, PRMT9, PRPF31, PRR14, PSIP1, PSTK, PYGO1, PYGO2, RAD18, RAD21, RAD21L1, RAD51, RAD54B, RAD54L, RAG1, RAG2, RAI1, RAPSN, RB1, RBBP4, RBBP5, RBBP6, RBBP7, RBCK1, RBX1, RC3H1, RC3H2, RCBTB1, RCBTB2, RCC1, RCHY1, RCOR1, RCOR3, REC8, REST, RFWD3, RING1, RIOX1, RIOX2, RLIM, RNF10, RNF103, RNF11, RNF111, RNF113A, RNF114, RNF115, RNF121, RNF122, RNF123, RNF125, RNF126, RNF128, RNF13, RNF130, RNF133, RNF135, RNF138, RNF139, RNF14, RNF141, RNF144A, RNF145, RNF146, RNF148, RNF149, RNF150, RNF151, RNF152, RNF157, RNF166, RNF167, RNF168, RNF17, RNF170, RNF180, RNF181, RNF182, RNF185, RNF19A, RNF2, RNF20, RNF207, RNF213, RNF215, RNF222, RNF24, RNF25, RNF26, RNF32, RNF34, RNF38, RNF39, RNF4, RNF40, RNF41, RNF43, RNF44, RNF5, RNF6, RNF7, RNF8, RNFT1, RNFT2, RPA3, RPGRIP1, RPS6KA3, RPS6KA4, RPS6KA5, RRP8, RSF1, RUNX1T1, SAMD10, SAMD12, SAMD14, SAMD4A, SAMD4B, SAMD8, SAMHD1, SAMSN1, SAP130, SAP18, SAP30, SAP30L, SARM1, SASH1, SAT1, SAT2, SATB1, SBF1, SBF2, SCAI, SCMH1, SCML2, SCML4, SEC23IP, SENP1, SENP3, SET, SETBP1, SETD1A, SETD1B, SETD2, SETD3, SETD4, SETD5, SETD6, SETD7, SETD9, SETDB1, SETDB2, SETMAR, SF3B3, SFMBT1, SFMBT2, SGF29, SGMS1, SH3RF1, SH3RF2, SHANK2, SHANK3, SHPRH, SIN3A, SIN3B, SIRT1, SIRT2, SIRT3, SIRT5, SIRT6, SIRT7, SKP1, SLF1, SMARCA1, SMARCA2, SMARCA4, SMARCA5, SMARCAD1, SMARCAL1, SMARCB1, SMARCC1, SMARCC2, SMARCD1, SMARCD2, SMARCD3, SMARCE1, SMC1A, SMC3, SMNDC1, SMYD1, SMYD2, SMYD3, SMYD4, SMYD5, SNAI2, SND1, SNW1, SOS1, SOS2, SP100, SP110, SP140, SPC24, SPEN, SPOP, SPOPL, SRCAP, SSRP1, STAG1, STAG2, STAG3, STIM2, STK10, STK31, STK4, SUDS3, SUPT16H, SUPT3H, SUPT4H1, SUPT5H, SUPT6H, SUPV3L1, SURF6, SUV39H1, SUV39H2, SUZ12, SYNC, SYVN1, TAB3, TADA2A, TADA2B, TADA3, TAF1, TAF3, TAF5, TAF5L, TAF6L, TAF7, TAPBP, TBXAS1, TCF7, TCF7L1, TCF7L2, TDRD3, TDRD5, TDRD6, TDRD7, TDRD9, TDRKH, TET1, TET2, TET3, TEX10, TFAM, TFDP1, THAP11, TLE2, TLE4, TLK1, TMT1A, TMT1B, TNKS, TNKS2, TOPORS, TOX, TOX3, TOX4, TP53BP1, TPPP2, TRAF2, TRAF3, TRAF4, TRAF5, TRAF6, TRAF7, TRAIP, TRDMT1, TRERF1, TRIM10, TRIM11, TRIM13, TRIM15, TRIM16, TRIM17, TRIM2, TRIM21, TRIM23, TRIM24, TRIM25, TRIM26, TRIM27, TRIM28, TRIM29, TRIM3, TRIM31, TRIM32, TRIM33, TRIM34, TRIM35, TRIM36, TRIM37, TRIM38, TRIM39, TRIM40, TRIM41, TRIM42, TRIM45, TRIM46, TRIM47, TRIM5, TRIM52, TRIM54, TRIM55, TRIM56, TRIM58, TRIM59, TRIM6, TRIM60, TRIM61, TRIM62, TRIM63, TRIM65, TRIM66, TRIM67, TRIM68, TRIM69, TRIM7, TRIM71, TRIM72, TRIM8, TRIM9, TRIML1, TRIP11, TRRAP, TSPYL1, TSPYL2, TSPYL4, TSPYL5, TSSK6, TTC28, TTC3, TTF2, TTK, TXLNG, UBE2A, UBE2B, UBE2D1, UBE2D3, UBE2E1, UBE2H, UBE2N, UBE2T, UBN1, UBOX5, UBP1, UBR2, UBR3, UBR7, UBTF, UCHL5, UHRF1, UHRF2, UIMC1, USH1G, USP11, USP12, USP15, USP16, USP17L2, USP21, USP22, USP3, USP36, USP44, USP46, USP49, USP7, UTY, VPS72, VRK1, WAC, WDHD1, WDR11, WDR5, WDR77, WDR82, WDSUB1, WRAP53, WRAP73, YEATS4, YWHAB, YWHAE, YWHAZ, ZBTB16, ZBTB22, ZBTB33, ZBTB37, ZBTB38, ZBTB7C, ZC3H11A, ZCWPW1, ZFP64, ZFP90, ZFX, ZIK1, ZKSCAN5, ZMYM2, ZMYM3, ZMYND11, ZMYND8, ZNF107, ZNF208, ZNF217, ZNF239, ZNF263, ZNF292, ZNF3, ZNF394, ZNF442, ZNF513, ZNF516, ZNF518B, ZNF532, ZNF558, ZNF565, ZNF566, ZNF583, ZNF592, ZNF597, ZNF613, ZNF616, ZNF687, ZNF708, ZNF711, ZNRF1, ZNRF2, ZNRF3, ZNRF4, ZRANB3, ZSCAN22, ZSWIM2, ZZZ3

Column: EMBJ-42-e114221-s017.xlsx-Hit_genes-THP-1
Caption: shared between the two cell lines (Figs 1A and B, and EV1B, and Dataset **EV2**)  Dataset EV2  Click here for additional data file
Genes (66): ACTR8, ATR, AURKB, BPTF, CDK1, CDK7, CHAF1B, CHEK1, CLNS1A, CTR9, DDB1, DPF2, ELP4, EP400, FBL, GTF2B, GTF3C4, HSPA9, KANSL2, KANSL3, KDM1A, KDM1B, KMT2A, LEO1, LRSAM1, MDC1, MED1, MEN1, METTL16, MIS18BP1, MNAT1, NAT10, PAF1, PHF5A, POLR1D, POLR2A, PRMT5, PRPF31, PSTK, RAD51, RCC1, RCOR1, RNF113A, RNF20, SETDB1, SMARCB1, SMARCD2, SMARCE1, SMC1A, SMNDC1, SMYD4, SNW1, SPC24, SSRP1, SUDS3, SUPT5H, SUPT6H, SURF6, TAF1, TEX10, TOX4, TTK, VPS72, WDR77, WRAP53, ZMYND8

Column: EMBJ-42-e114221-s017.xlsx-Hit_genes-MOLM-13
Caption: shared between the two cell lines (Figs 1A and B, and EV1B, and Dataset **EV2**)  Dataset EV2  Click here for additional data file
Genes (167): ACTR8, ALG13, ARID1A, ASH2L, ATR, ATRX, AURKA, AURKB, BANP, BARD1, BIRC2, BPTF, BRCA1, BRCA2, BRD9, BTAF1, BUB1, BUD23, CBL, CDC16, CDC73, CDK1, CDK7, CHAF1A, CHAF1B, CHEK1, CLNS1A, CREBBP, CSNK2A1, CTCF, CTR9, CUL4A, CXXC1, DAPK3, DDB1, DNAJC2, DNMT1, DOT1L, DPF2, DRAP1, ELP2, ELP4, EMSY, EP400, ERCC6L, EZH2, FBL, GATAD1, GTF2B, GTF3C4, HDAC8, HINFP, HMGB1, HSPA9, HUWE1, JMJD1C, KANSL2, KANSL3, KAT2A, KAT5, KAT6A, KAT7, KAT8, KDM1A, KDM3B, KMT2A, LEO1, LRSAM1, MAP3K20, MASTL, MBD2, MBIP, MDC1, MED1, MED12, MEN1, METTL1, METTL16, METTL3, METTL4, MIS18BP1, MLLT10, MLLT6, MNAT1, MORF4L2, MYSM1, NAA20, NAA30, NAT10, NFYC, NR2F2, OGA, PAF1, PBRM1, PHF23, PHF5A, POGZ, POLR1D, POLR2A, PPM1D, PPP4R2, PRDM15, PRMT1, PRMT5, PRPF31, PSTK, RAD51, RBBP4, RBBP5, RCC1, RCOR1, RFWD3, RNF113A, RNF115, RNF20, RNF4, RNF8, RPA3, SAP18, SCAI, SET, SETD2, SETDB1, SGF29, SKP1, SMARCA5, SMARCB1, SMARCD1, SMARCD2, SMARCE1, SMC1A, SMC3, SMNDC1, SMYD4, SNW1, SPC24, SSRP1, SUDS3, SUPT5H, SUPT6H, SUPV3L1, SURF6, SUZ12, TADA2B, TAF1, TAF7, TEX10, TFAM, TFDP1, TRAF2, TRAIP, TRIM24, TRIM38, TRRAP, TTF2, UBE2D1, UBE2T, USP36, VPS72, WAC, WDR77, WRAP53, ZFP64, ZFP90, ZMYND8, ZNF687, ZZZ3
